Source: Rummagene, which extracts columns of genes from supplementary tables. Genes are given as human symbols even where the study used another organism, and not in the table's order.

Genes (14): BAK1, BAX, BMP2, BTG1, BTG2, CASP1, GADD45A, PIDD1, RRM2B, STEAP3, TAP1, TCEAL1, TP53, TXNIP
Column: ADVS-11-2405907-s001.docx-0-Gene

Paper: PMC11578386
